Gene lists read by software from the paper's tables and supplementary files (Rummagene). Names were converted to human gene symbols, whatever the organism studied; row order is not kept.

Genes (23): RBM15B ZC3H13 RBMX VIRMA FTO YTHDF1 IGFBP2 ALKBH5 FMR1 YTHDF2 METTL3 IGFBP3 IGFBP1 LRPPRC METTL16 YTHDF3 YTHDC2 METTL14 YTHDC1 RBM15 WTAP HNRNPA2B1 HNRNPC
Column: SRT-30-e13842-s001.xlsx-Supplementary_Table-1-m6A_regulators

Genes (15): NSUN2 TET1 ALYREF DNMT1 DNMT3A NSUN7 TRDMT1 NSUN6 TET3 NSUN3 NSUN4 NSUN5 DNMT3B TET2 NOP2
Column: SRT-30-e13842-s001.xlsx-Supplementary_Table-1-m5C_regulators; SRT-30-e13842-s001.xlsx-Supplementary_Table-3-m5C

Genes (19): YTHDF2 IGFBP2 ZC3H13 YTHDF3 RBMX METTL14 WTAP HNRNPA2B1 METTL3 YTHDC1 VIRMA RBM15 LRPPRC IGFBP3 FMR1 YTHDC2 YTHDF1 METTL16 HNRNPC
Column: SRT-30-e13842-s001.xlsx-Supplementary_Table-3-m6A; SRT-30-e13842-s001.xlsx-Supplementary_Table-4-m6A

Genes (14): DNMT3A NSUN4 TET2 NSUN5 DNMT3B TRDMT1 NOP2 NSUN7 TET1 NSUN3 NSUN2 DNMT1 NSUN6 TET3
Column: SRT-30-e13842-s001.xlsx-Supplementary_Table-4-m5C

Genes (590): C19orf67 TTC16 GNLY SLC1A2 GZMB OCIAD2 UGT2B17 PACSIN1 IKZF3 RAB19 NCR3 IFI30 ARL11 DRC1 TMPRSS3 HEATR9 TEX12 PRR15 LAX1 NLRC3 C4orf50 CLEC6A CLEC12A CXCR3 GIPR RHOH FCRL1 CBLN2 CXCR6 GHRL PLEKHS1 UPK3A AMY2B SLCO1C1 ZNF683 IL21R CCR7 IL22RA2 P2RX1 CD5 GCKR P2RY12 TLR9 CACNA1F GPR25 LMO1 MS4A1 MROH7 C12orf42 ZNF365 CCDC141 ICAM3 GNGT2 IGFBP1 LGALS4 CXCR5 PRRT2 TNFRSF13B CD40LG GTSF1L CYSLTR1 FGD2 ACSL6 TRIM71 TLR8 DLEC1 IL7 RIC3 PLCH2 CARD11 LCNL1 FPR2 RAB40AL MAGEB2 SLC10A6 HEMGN SLC28A2 RGPD1 TIMD4 IQSEC3 HSD11B1 CRNN ZC3H12D LTA TMPRSS11E GRAMD1B KLHDC9 CALHM1 SRPK3 CCL25 SHD LCK C11orf21 GIMAP5 VNN2 RFX8 TBC1D3B POU5F1B DTHD1 KEL KLHDC7B PHEX OVOL3 MEI1 TNFRSF17 DAPP1 ADAMTS6 CATSPERQ SERPINC1 FCHO1 CR1 CTAG2 KLRC2 NCKAP5 CRIP1 FCRL2 RAB37 MT1H KLKB1 GTSF1 GDPD4 TLDC2 ATP8B4 IL23R IL18RAP CHST9 GPR55 CHST4 ASCL5 GPR15 FAM151A CIITA TBC1D10C FGF1 JAKMIP1 ACY3 ANKRD55 TMEM130 DPP10 OR13A1 TIFAB C4BPB DNAJC5B ZBTB32 GPR61 FUT7 VNN1 NR0B2 CCNI2 ICOS LCN12 TNFSF11 XCL1 KRT13 MAGEL2 PPP1R42 CXCL13 IRAG2 SAPCD1 SLA2 GPR171 IL15 P2RX5 CA7 CECR2 THEMIS SKAP1 FCRL5 MYO1A IFNG SOCS1 OTOF SYT12 FAM216B AICDA PARP15 SPATA32 RNF112 NCF1 HMSD CH25H ADAMDEC1 DCDC2B PYHIN1 TTBK1 RGS13 CBFA2T3 RASA4B CCL24 GPR88 KIR2DL4 FCRL3 CAPN12 TMEM244 KIR3DL1 AXDND1 TMC2 LINGO3 MUC6 NME8 RASL10A TOX2 SMCO2 GPR84 PCP2 TNF IL17C RGS9 COL4A3 NLRP6 FRMPD3 ANK1 CYTIP ARHGAP9 TRIM74 SIGLEC6 NEURL3 SNX20 RASGRP2 GPA33 KASH5 RASGEF1A FSD1 NMUR1 S100Z SLC38A11 OR52N4 GPR31 TRIM73 ASGR2 KIF5A PNOC IFNL1 KBTBD8 GRIN3A ABCC3 PLA2G1B CDRT4 HAVCR1 ERAS IL12B PLAAT2 BTN1A1 ZNF831 TNFRSF11B UBQLNL SCT SIT1 IDO1 M1AP ERICH3 SLC45A1 ILDR1 SPIC GPR82 GRIA3 TESPA1 DAPK2 DIO1 CD38 POU2AF1 PKD2L2 PRDM8 GCSAM TIGIT CD244 HS3ST3B1 CD8A HLA-DOB FAIM2 GPBAR1 XCL2 C16orf54 ADAM28 ATP1A2 CRIP3 TFEC CCR6 CLNK DNASE1L3 PSTPIP1 SAMSN1 INSL3 SIRPD KLRB1 HSF5 GZMH GAB3 TSPAN32 SP140 ACOXL P2RY14 STAT4 IL26 SLC12A3 PBX4 P2RY13 SLFN12L PTPRQ SLC6A7 LAG3 MYO1G FAM221B NTRK1 ZAP70 FCAR ACAP1 ABCB11 BCL2L15 IL2RA ANO9 ADORA2A STX1B GPR39 TYRP1 TMEM132D TLR10 EPHA10 CD6 MEFV LCN10 BEND4 CYP24A1 GZMK RUFY4 CLEC17A PATL2 SPN PTPN7 FCER2 SIGLEC10 AIRE IGFN1 ITGAD TREML2 CD226 IL18R1 MYO15A TNIP3 CPSF4L HP CIMIP2B CARNS1 TRAT1 AKAP5 NUGGC BCL2L14 ANXA10 FCRL4 CRYBA4 SLFN14 NEIL1 UBASH3A RSPO3 CD96 REM2 SLX1A ITIH4 LBP DOC2A CFB ERMN ARTN CXCL11 BIRC3 CACNA2D4 SSTR3 XCR1 MLXIPL STYK1 KLRK1 SLC27A2 IL27 ASCL2 PATE4 HSH2D SYNE4 SLC16A11 SYNGR3 TTC24 CD3G CCR4 HTRA4 SAMD3 TAS2R20 SPATC1 GATA1 CCL1 SPNS3 WFDC10B KLRC3 CD274 RORC KLHL33 IDO2 TNFRSF8 HOATZ LINGO4 IL9R BLK TMEM89 TTLL9 RPA4 ALPK2 SIGLEC12 FLT3 MYCBPAP TRAF3IP3 ZAR1L APOF CD80 CLEC9A IL10 RTN1 IKZF1 SLAMF1 FLT3LG CCR3 KIR2DS4 DBH SLFN13 GBP5 STAP1 CFAP99 KIR2DL3 CPA5 P2RY10 BEX5 TRAPPC3L CR2 SIDT1 HAMP TNFRSF9 RNASE10 CAPN11 CCDC170 RGL4 RAG2 FASLG PDCD1LG2 CLEC4E CFHR1 ZNF804A ELAPOR1 PDE6C IL7R BANK1 CP CD7 KSR2 PTGER2 LILRB1 OR10AD1 GOLGA8N TNFRSF25 CD8B GPR174 FCRL6 PRODH COL4A4 LAIR2 ANKRD22 VWA5B1 B3GAT2 CLEC4D ANXA2R C17orf78 ITK ABCD2 IL12A KLRD1 ZBP1 CEACAM4 RRAD SPRR3 SLAMF6 LAT TEKT2 MOBP NT5DC4 NKX2-2 MYBPC3 BHMT2 TBX21 CCDC42 DOK7 TNFRSF18 S1PR4 ARRDC5 TMIGD2 CLEC4C LIN28B RASGRP1 CDX1 CACNA1I SLC9A7 PAX5 SIRPG HTR2C CD247 SHISA3 CNTFR VPREB3 PLA2G5 POU5F2 DNAJB13 SH2D1A NFASC KLRC1 SYBU GPR18 RASAL3 TBX5 PLAC8 GLRA2 GRAPL NPIPB6 FITM1 CA3 IPCEF1 CHRNA1 ZBED2 ICOSLG KLRC4 RGPD2 PLCXD2 SIGLEC11 PTPN22 LRRN3 EXOC3L4 CRIPTO PTTG2 CD72 CD19 BTLA A3GALT2 SUMO4 TMEM156 CDH17 TMSB15B IL12RB1 CASP5 ABCB1 TNFSF14 S100A5 CCDC73 ART4 IRGM FAM177B PTGDR PLA2G2D KRT4 GPR141 LEMD1 SMIM43 SLC14A1 ANKRD29 RTP5 TDRD6 C4B TREML1 AIM2 CTRC GP1BA SIGLEC5 ZNF80 LILRA4 RNASE3 WNT9A CR1L TLX2 CAMP CFAP54 GPR63 DUSP26 NAIP TICAM2 LY9 TENM1 CD69 PRKCQ BCL11B TRIM31 SPATA1 SPIN2A ZMAT1 GSDMB XIRP1 TXNDC2 RGS18
Column: SRT-30-e13842-s001.xlsx-Supplementary_Table-12-ID

Paper: PMC11224130
